Paper: PMC6007945
Gene lists read by software from the paper's tables and supplementary files (Rummagene). Names were converted to human gene symbols, whatever the organism studied; row order is not kept.

Column: oncotarget-09-27471.nxml--Symbol
Caption: The HRs for the above-mentioned **1**  Candidates for prognostic markers based on somatic mutations in PCNSLKMT2AARMYCNSD1EPHA3MYH11MARK1NTRK1FOXO1PAX5RUNX1UBR5
Genes (12): MARK1 KMT2A EPHA3 PAX5 FOXO1 NTRK1 MYC AR NSD1 MYH11 UBR5 RUNX1
